Source: Rummagene, which extracts columns of genes from supplementary tables. Genes are given as human symbols even where the study used another organism, and not in the table's order.

Genes (5): BMAL1, CLOCK, KRT10, TCEAL1, KRT1
Column: v1.xml--GENE

Paper: PMC6185778
